Paper: PMC7545842
Gene lists read by software from the paper's tables and supplementary files (Rummagene). Names were converted to human gene symbols, whatever the organism studied; row order is not kept.

Column: 12864_2020_7094_MOESM1_ESM.xlsx-Table_S1-Unnamed_1
Caption: a total of 42 liver samples from the IUGR and NBW piglets on Days **1**  Additional file 1: Table S1. DEGs between the IUGR and NBW piglets on day 1 (Fold change > 2 or < 0.5, P < 0.05). Table S2. DEGs between the IUGR and NBW piglets on day 7 (Fold change > 2 or < 0.5, P < 0.05). Table S3. DEGs between the IUGR and NBW piglets on day 28 (Fold change > 2 or < 0.5, P < 0.05). Table S4. DEGs between the female IUGR and female NBW piglets on day 1 (Fold change > 2 or < 0.5, P < 0.05). Table S5. DEGs between the female IUGR and female NBW piglets on day 7 (Fold change > 2 or < 0.5, P < 0.05). Table S6. DEGs between the female IUGR and female NBW piglets on day 28 (Fold change > 2 or < 0.5, P < 0.05). Table S7. DEGs between the male IUGR and male NBW piglets on day 1 (Fold change > 2 or < 0.5, P < 0.05). Table S8. DEGs between the male IUGR and male NBW piglets on day 7 (Fold change > 2 or < 0.5, P < 0.05). Table S9. DEGs between the male IUGR and male NBW piglets on day 28 (Fold change > 2 or < 0.5, P < 0.05). Table S10. Primer sequences of the differentially expressed genes identified by quantitative real-time polymerase chain reaction
Genes (355): A4GALT, ABCC8, ACACB, ACER2, ACKR2, ACOT7, ACSL1, ACSS1, ACVR1C, ACVR2B, ADAD1, ADAM28, ADAM29, ADCY1, ADCYAP1R1, AGTR2, AKAP17A, ALMS1, AMIGO2, ANKRD1, ANXA2R, AP1S3, APOD, AQP10, ARG2, ARMC12, ASB11, ATCAY, ATG2A, ATG9B, ATP1B2, AUNIP, BAG2, BAIAP2L2, BBOX1, BCL2A1, BMP7, BSPH1, BTC, BTG3, C10orf71, C16orf90, C1QB, C1QTNF6, C22orf15, C2CD4D, C6, CA2, CALCOCO1, CAMK1D, CAV2, CBR3, CBX7, CCDC33, CCDC38, CCL2, CCL4, CCN1, CCR7, CCR8, CD200R1, CD247, CD44, CDC6, CDCA7, CDH16, CDH17, CDH6, CEACAM16, CECR2, CEL, CEP57L1, CFAP418, CFAP47, CHAC1, CHGB, CHST13, CHST2, CKM, CLCN1, CLDN6, CLEC1A, CLGN, CNGA4, COL11A2, CREBRF, CRISPLD2, CRYBA4, CTF1, CXCL14, CYP11A1, CYP7A1, DACT1, DENND3, DGAT2L6, DIPK2A, DIXDC1, DKK1, DMKN, DMRTA1, DNA2, DNAJA1, DNAJC12, DNER, DUSP2, DUSP4, DYNLT4, EIF4EBP3, ELFN1, ELMOD1, ELOVL3, ENC1, ENPEP, ERBB2, ERCC6L, ERP27, FAM107A, FAM184A, FBXO32, FGF13, FIGN, FMNL2, FNDC1, FOLR2, FOXJ1, FOXO3, FOXO4, FRK, GABARAPL1, GALNT15, GALNT16, GALR1, GANC, GATM, GDPD3, GNMT, GPCPD1, GPR183, GRIA3, GRM4, GSTM2, GTF3C6, H2AX, H2BC26, HAVCR2, HESX1, HIF3A, HIPK3, HOPX, HSD17B6, HSD3B1, HSP90AA1, HSPB8, HSPH1, IGF1, IGF1R, IGF2BP2, IGFBP1, IGFBP2, IGFBP3, IL17RB, IL1A, INHBE, IQSEC3, ITGA11, ITGB5, JADE2, KIAA1549L, KIAA1614, KIAA2012, KLHL38, KPNA2, KRT12, LDHA, LEAP2, LEF1, LGALS13, LGI2, LHFPL1, LINGO1, LPIN3, LRATD1, LRRC30, LYPD6B, MADCAM1, MAFF, MAML3, MBNL3, MESP2, MFAP3L, MICU3, MID2, MLLT3, MMD2, MMP12, MMP15, MND1, MOG, MPL, MPP2, MSC, MTBP, MXRA5, MYC, MYLIP, MYLK4, NEBL, NEURL2, NIM1K, NME5, NOD1, NPR3, NRCAM, NRG4, NRXN3, NSUN7, NT5E, NTNG1, NTRK3, NXPH2, OLFM3, OLFML1, OSBPL5, P2RX3, PALM2AKAP2, PAPOLB, PAQR5, PAQR7, PAX6, PCDHA3, PCNA, PCOLCE2, PDE4B, PDE6H, PDE8B, PDK4, PFKFB4, PHYHIP, PHYHIPL, PIK3C2G, PIK3IP1, PITPNC1, PKMYT1, PLAG1, PLAT, PLCD1, PLPPR5, PNPLA2, PON3, PPP1R3B, PPP1R3G, PRG4, PROCR, PRSS33, PRSS35, PSMC3IP, PSPH, RAB33A, RAB3B, RADIL, RBM20, RDH16, RERGL, RETREG1, RFX4, RNF125, RORA, RPL15, SAMD5, SCGB3A2, SCMH1, SCNN1A, SCNN1G, SCUBE1, SDC1, SDR9C7, SELE, SEMA5A, SERPINE2, SFN, SHD, SIX1, SIX4, SLC16A7, SLC16A9, SLC1A1, SLC1A2, SLC25A29, SLC25A47, SLC26A4, SLC27A6, SLC2A6, SLC38A5, SLC46A2, SLC51B, SLC5A9, SLC6A2, SLFNL1, SLPI, SOCS2, SPATA6L, SPRED3, SRGAP1, SSBP4, ST6GALNAC3, STAP1, STX1A, SULT1C3, SULT2A1, SUN2, SYNE4, SYPL2, TACC2, TAF4B, TBC1D4, TDRD1, TFCP2L1, TFRC, THEM5, THSD4, TIGD3, TINAG, TKFC, TMC1, TMEM52, TNF, TNFAIP6, TNFRSF4, TOX, TP53INP1, TP63, TPH1, TRHDE, TRIM7, TRPV1, TUBA1B, TUBA1C, TUBA4A, TUBB, TUBB4B, TXNIP, UCP3, UGT2A3, VRK1, WASF3, WHRN, WNT3, WNT5A, XKR9, XRCC2, ZBTB16, ZFP57, ZNF274, ZSCAN30, ZSCAN9

Column: 12864_2020_7094_MOESM1_ESM.xlsx-Table_S2-Unnamed_1
Genes (111): ADAD1, ADD2, ADM, ANK1, APH1B, AR, ARL4D, ARMC12, ATP2C2, C1QTNF12, C22orf15, CCDC17, CCDC183, CCDC38, CCDC42, CCDC87, CD200R1, CDH16, CEL, CFAP210, CLDN19, CNR2, CRACD, CSMD3, CST6, DAPL1, DDX60, DKK1, DMRTA1, EDARADD, EGR1, EGR2, ENDOD1, EPDR1, EPO, ERMAP, FAM110A, FAM180B, FBXO41, FCRL5, FOS, GATA1, GFOD1, GLTPD2, GNLY, GPATCH4, GPR82, HAL, HAMP, HEXIM1, HPDL, IL20RA, IQSEC3, JUN, KCNK4, KCNQ3, KEL, KHK, KIAA1614, LAG3, LRRTM3, MCF2, MISP, MYL4, MZB1, N4BP2L2, NEGR1, NLRC3, NPAS1, NRXN3, ODF4, PCYT1B, PGC, PIM1, PKHD1L1, PLPPR4, PRUNE2, PTGDR, RAVER2, RXFP1, S100G, SCUBE1, SETBP1, SGMS1, SHD, SHOX2, SLC15A1, SLC22A16, SLC38A5, SLC51B, SLC7A2, SNCAIP, SPTB, STAC, STAG3, STYK1, SYCP2, THRSP, TIAM2, TIPE3, TMC7, TMEM253, TNNT2, TRH, TRHDE, TRPV5, UNC80, VPREB1, VPREB3, XIRP1, ZNF774

Column: 12864_2020_7094_MOESM1_ESM.xlsx-Table_S3-Unnamed_1
Genes (39): AFP, ANO3, ATP6V1G1, C22orf15, CD209, CD300LG, CHST7, CNTNAP5, CSMD3, CYP2J2, ENO2, HAMP, ITPRID1, LIN9, LIPG, LRRC23, LRRC73, LYPD6B, MCMDC2, NEURL2, PAPOLB, PAQR4, PCDH19, PRAF2, PRR15L, SATB2, SGK1, SLC30A4, SLC44A5, STAC2, SYTL5, TFRC, TLR8, TM4SF20, TMEM100, TMEM52, TNNI1, UBE2D2, XIRP2

Column: 12864_2020_7094_MOESM1_ESM.xlsx-Table_S4-Unnamed_1
Genes (636): AASS, ABCA1, ABCA5, ABCG2, ABL2, ACER2, ACOT4, ACTA2, ADAD1, ADAM28, ADAM7, ADCY1, ADCY2, ADGRE1, ADGRF5, ADH4, ADORA2B, ADSS2, AFF4, AFM, AGTR2, AK1, AKT3, ALB, AMACR, AMER1, AMIGO2, AMT, ANKRD1, ANKRD9, ANXA9, APBB1IP, APOBEC3H, AQP10, ARAP2, ARHGAP11A, ARHGEF19, ARHGEF39, ARL4C, ARL5B, ARMC3, AS3MT, ASB4, ASF1B, ASPN, ATAD2, AUNIP, AURKA, AURKB, BACH1, BAIAP2L2, BANP, BARD1, BBOX1, BCAS1, BCAT1, BMP10, BMP7, BRCA1, BSPH1, BTBD19, BUB1B, C1QB, C1QTNF1, C1QTNF6, C3AR1, C4BPA, C4BPB, C6, C6orf52, CACNB3, CALCRL, CAMK1D, CASP6, CATSPERG, CAV2, CAVIN4, CBARP, CBL, CBR3, CBX8, CCDC183, CCDC34, CCDC77, CCDC80, CCHCR1, CCL19, CCL2, CCN1, CCNA2, CCNB2, CCND2, CCR1, CD200R1, CD247, CD44, CD53, CDC25C, CDC45, CDC6, CDCA3, CDCA5, CDCA7, CDH16, CDH6, CDK1, CDK5, CDKN2C, CDKN2D, CDKN3, CDT1, CEACAM16, CECR2, CEL, CENPE, CENPH, CENPI, CENPK, CENPM, CENPT, CEP131, CEP152, CEP44, CEP55, CEP57L1, CHAD, CHADL, CHAF1A, CHAF1B, CHEK1, CHRNA2, CHTF18, CIMIP2B, CKAP2L, CKS2, CLCN1, CLDN14, CLDN15, CLEC1A, CLEC7A, CLGN, CNN1, CNTNAP2, COL11A2, COL1A2, COL9A1, CPAP, CPXM2, CXCL17, CYGB, CYP7A1, DAO, DAPK1, DCDC2B, DCN, DDIAS, DDX10, DLG2, DLGAP2, DLL4, DMKN, DMRTA1, DMXL2, DNA2, DNAH10, DNASE2B, DNTT, DPYS, DSCC1, DTL, DUOX1, DUOX2, DUOXA1, DUSP14, DUSP2, DUSP4, DUT, DYNC1H1, DYNC1I1, DYNC2H1, E2F1, E2F7, E2F8, ECE1, ECM2, EGFR, EGLN3, ELK4, ELMOD1, ELOVL1, ELOVL3, EME1, ENHO, ENPEP, EPB41, ERCC6L, ERICH6, ERO1B, ESCO2, ESPNL, ESR1, ETV4, EXO1, EXOG, EXTL1, F2R, FAAP24, FABP2, FAM184A, FAM186B, FANCB, FANCI, FBN1, FBXO32, FBXO5, FCER1A, FERMT1, FGF14, FGL2, FIGNL1, FILIP1L, FITM2, FLT1, FMNL2, FOLR2, FOXJ1, FOXM1, FRK, FRMD5, FSCN1, FYCO1, GALM, GALNT15, GALNT16, GALR1, GAS2L3, GATM, GCHFR, GDPD3, GEN1, GFOD1, GINS2, GINS3, GK5, GLP2R, GPAT3, GPCPD1, GPD1, GPR180, GPR19, GRHL2, GRM4, GSDMD, GSTM2, GTSE1, H2AX, H2AZ1, HAO1, HASPIN, HAUS4, HAVCR2, HCFC1R1, HECTD2, HELB, HELLS, HES1, HHLA2, HIF3A, HJURP, HK2, HMGB2, HMMR, HMOX1, HOPX, HROB, HSD17B6, HSD3B1, HSF4, HYKK, IGF1, IGF1R, IGF2BP2, IGFALS, IGFBP1, IGFBP2, IGSF10, IKBKE, IL1R2, IL6R, IMPA2, ING2, INHBE, INKA2, INSYN1, INSYN2A, IQCF3, IQGAP1, IQGAP3, ISLR, ITPKA, JAK1, JPH1, KAZALD1, KCNJ13, KCNMA1, KCNN2, KIAA0408, KICS2, KIF11, KIF15, KIF18A, KIF18B, KIF1B, KIF20B, KIF22, KIF2C, KIF4A, KL, KNSTRN, LCP1, LCTL, LGALS1, LGI2, LGI4, LHFPL1, LINGO1, LMBRD2, LMNB1, LRATD1, LRRC20, LRRC30, LRRC45, LSAMP, LUM, LYAR, LYPD6B, LYVE1, MAMDC2, MASTL, MATN3, MBP, MCM10, MCM2, MCM3, MCM4, MCM9, ME3, MED29, MELK, MESP2, METTL24, MFAP2, MFAP3L, MGME1, MID2, MIIP, MMD2, MMP19, MMP23B, MND1, MPP2, MRC2, MSANTD3, MSR1, MTBP, MTFR2, MUC13, MUC20, MUC4, MUTYH, MXD3, MYBL2, MYCBPAP, MYCN, MYCT1, MYH11, MYH7B, NCAPD2, NCAPG, NCF2, NEIL1, NEIL3, NEK2, NFIB, NIM1K, NLRP12, NLRP3, NME5, NOVA1, NPC1L1, NPHP4, NPPC, NPR3, NPY1R, NR1I3, NRCAM, NREP, NRIP1, NRIP3, NRM, NRXN3, NSD2, NT5E, NUAK1, NUDT14, NUF2, NXPH2, OGG1, OGN, OLFM3, OLFML1, OSBPL11, OVGP1, OXSM, P3H3, PALM2AKAP2, PALM3, PAQR7, PASK, PAX6, PBK, PCDH10, PCDHB5, PCDHB6, PCDHGB2, PCDHGB6, PCNA, PCOLCE, PDE5A, PDGFA, PDGFRA, PDLIM3, PDZD8, PFKFB4, PHYHIPL, PIGM, PIGR, PIK3C2G, PIPOX, PITPNC1, PKMYT1, PLAAT3, PLAG1, PLEKHH3, PLK4, PMFBP1, POC1A, POLA2, POLD1, POLE2, PON3, POU2AF1, POU2AF3, PPM1L, PPP1R3B, PPP1R3E, PRG4, PROM1, PRPF3, PRSS35, PRSS54, PSMC3IP, PSMG3, PSPH, PTAR1, PTPRE, PTPRJ, PTPRN, PVALB, PYGO1, RAB31, RAB3C, RACGAP1, RAD51, RAD51AP1, RAD54B, RAD54L, RANBP3L, RBP1, RCN3, RDH16, RECQL4, RELN, RFC2, RFC3, RFESD, RGS18, RHBDL1, RHNO1, RIMS2, RMI2, RNASE1, RNF139, RNF39, RPA2, RPA3, RTP3, S100A10, SCGB3A2, SCNN1A, SCNN1D, SCUBE1, SDR9C7, SELE, SFR1, SFRP5, SGK2, SGO1, SGO2, SHCBP1, SIRPB1, SIRT4, SIX1, SIX4, SKA1, SKA2, SLC12A2, SLC15A1, SLC16A5, SLC16A9, SLC17A4, SLC1A2, SLC23A1, SLC25A36, SLC25A48, SLC26A4, SLC2A6, SLC46A2, SLC51B, SLC5A6, SLC5A9, SLFNL1, SLPI, SLX4, SLX4IP, SMC4, SMPDL3A, SOD1, SOD3, SPAG5, SPAG9, SPC25, SPEF2, SRCIN1, SRGAP1, SRPX, ST6GALNAC3, STAP1, STAP2, STMN1, STRC, STX11, SYCP1, TACC1, TACC3, TAF4B, TBC1D4, TBX18, TBXAS1, TCF19, TDRD1, TECTB, TENT5C, TESC, TFCP2L1, TGFBR3, TGM3, THEM5, THRSP, THSD4, TICRR, TIGD3, TINAG, TKFC, TLR9, TMEM158, TMEM219, TMEM236, TMEM268, TMEM35A, TMEM44, TMEM52, TMEM86B, TNFRSF4, TNKS, TNNI3, TONSL, TOX, TP53I13, TP63, TPH1, TPM1, TREX2, TRHDE, TRIM7, TSNAXIP1, TSSK4, TSTD1, TUBB, TUBB4B, TUBE1, TUBG1, TYMS, UBE2T, UBXN2B, UGT2A3, UHRF1, UNC13D, UNC5B, UNC5D, UNG, USP51, VRK1, VWF, WASF3, WDHD1, WDR37, WDR76, WDR86, WDR90, WEE1, XDH, XIRP1, XPR1, XRCC2, ZBED3, ZBTB16, ZC3H12C, ZCWPW1, ZFYVE19, ZHX2, ZKSCAN1, ZNF423, ZNF461, ZSCAN2, ZWINT

Column: 12864_2020_7094_MOESM1_ESM.xlsx-Table_S5-Unnamed_1
Genes (58): AR, ATOH8, C1QB, C4orf17, CAPN5, CCDC38, CCDC87, CD177, CISH, COL9A2, CSDC2, DGKK, DNASE2B, ECT2L, EGLN3, EPO, ESRRG, FCER1A, FCRL5, FRMD1, GNLY, GP2, GPR82, GZMB, HESX1, IL20RA, IQSEC3, KCNQ3, KCP, KHK, LHFPL1, LYZ, MMP9, MPP2, MT3, NLRC3, ODF4, OTOG, PGC, PRDM11, PRR16, PRUNE2, RAB30, RXFP1, S100G, SDR9C7, SLC15A1, SLC38A5, STAG3, SYCP2, THRSP, TIPE3, TMC7, TOP6BL, TRAF3IP2, TTC12, VPREB1, XCR1

Column: 12864_2020_7094_MOESM1_ESM.xlsx-Table_S6-Unnamed_1
Genes (80): ADRB1, ANGPT1, AR, ATRNL1, CATSPERB, CBL, CCL2, CCN4, CD209, CD300LG, CDK19, CHLSN, CLDN4, CXCL11, DEFB1, DEPDC1B, DUSP7, ENO2, F3, FAM107A, FOS, G0S2, GADD45G, GPR34, GRB7, GTF2IRD1, HIPK4, HMCN2, HP, HSF4, IER3, ITIH4, KCNA3, KLHL21, KRT18, KRT19, KRT8, LEAP2, LRRC73, MID1IP1, MSX1, NDUFC2, NPR3, OAZ3, P2RY12, PBK, PCDH19, PDE9A, PDXK, PEMT, PHLDA1, PLTP, PPP1R1B, PRAF2, PRICKLE2, PRR5, RHOBTB3, RIMS2, RIPK4, S100A10, SDC1, SLC17A8, SLC25A48, SLC30A4, SLC30A6, STAB1, STAC2, TIMP1, TM4SF20, TMEFF1, TNFRSF12A, TPD52L1, TRIM58, TRIP6, TRPC6, UBE2D2, ZBTB34, ZDHHC15, ZMYND12, ZSCAN20

Column: 12864_2020_7094_MOESM1_ESM.xlsx-Table_S7-Unnamed_1
Genes (449): A4GALT, ABCA4, ABCC2, ABCC8, ABHD6, ACACB, ACKR2, ACOT7, ACSL1, ACSL3, ACSS1, ACVR1, ACVR1C, ACVR2B, ADAMTS9, ADAMTSL4, ADCY1, AGBL3, AKAP12, AKAP17A, ALMS1, ALPK1, AMIGO2, ANK2, ANKRA2, ANKRD34B, ANKS4B, AOAH, APBB1, APOD, ARF6, ARG2, ARL2BP, ARMC12, ARRDC3, ASPA, ATG2A, BAG2, BBOX1, BCL10, BCL2A1, BCL6B, BHLHA15, BMP7, BRI3BP, BSPH1, BTG3, C1QTNF6, C1orf210, C21orf91, C4BPA, CALCOCO1, CBX7, CCDC112, CCDC24, CCDC33, CCDC38, CCDC57, CCL2, CCL3L1, CCL4, CCL8, CCNG2, CCR2, CCR5, CCR7, CCR8, CD300C, CD300LF, CDADC1, CDC14A, CDC42EP2, CDC42SE1, CDH16, CDH17, CDKL3, CEBPA, CELF4, CELSR1, CEMIP, CEND1, CFAP418, CFAP43, CFLAR, CHAC1, CHAC2, CHDH, CHST13, CHST15, CHST7, CIRBP, CKM, CLEC4F, CLGN, CLIP2, CLTC, CMPK2, CNTNAP5, COL11A2, COL6A5, COTL1, COX19, CR1, CREBRF, CSAD, CTF1, CTPS1, CXCL14, CYP11A1, CYTH4, CYTL1, DDIT4L, DENND2D, DENND3, DESI1, DIPK2A, DMP1, DMRTA1, DNAH10, DNAJA1, DNAJB1, DNAJC12, DPP4, DRAM1, DSPP, DUSP2, DYNLT4, DYSF, ECT2L, EDN1, EEF1B2, EFNA1, EIF4EBP3, ELOVL2, EMB, EMC1, EMILIN1, EMP2, ENC1, ENO4, ENPEP, EPX, ERBB2, ERCC6L, ERP27, EXO1, FAM107A, FAM169A, FBXL20, FBXL4, FBXO32, FBXO39, FCGR1A, FGF23, FMO1, FMO5, FNDC1, FOXO1, FOXO4, FOXP1, GABARAPL1, GADD45B, GANC, GAS2L3, GDPD3, GIMAP4, GIN1, GNMT, GPR156, GPR183, GRB7, GRIA3, GSPT2, GTF3C6, HAVCR2, HECA, HECW2, HESX1, HIF3A, HIPK3, HK2, HMCN2, HMOX2, HSP90AA1, HSPA4, HSPA4L, HSPA5, HSPB8, HSPD1, HSPH1, HTR1D, HYAL1, HYOU1, IGF2BP2, IGFBP1, IGFBP2, IGFBP3, IL18, INHBE, IQSEC3, ITGB5, JADE2, JCHAIN, KANK4, KBTBD4, KCNIP3, KCNT2, KCTD9, KIAA1549L, KIAA1614, KIAA1671, KIF19, KIF21B, KLF11, KLF15, KLF9, KLHL24, KLHL29, KPNA2, KRT28, LAMA2, LCN12, LDHA, LEAP2, LEF1, LGI2, LHX2, LIMA1, LMNB2, LPCAT4, LPGAT1, LPIN3, LRP12, LRP2BP, LRRC3B, LRRC59, LRRN3, LYPD6B, MAB21L4, MADCAM1, MADD, MAFB, MAGI1, MAMDC4, MAP2K6, MAT1A, MBNL3, MCAM, MCTS1, MEGF9, MGP, MICU3, MKS1, MLKL, MLLT3, MMD, MMP12, MMP15, MPDZ, MPEG1, MPL, MPP2, MPPE1, MX1, MX2, NACA, NEBL, NEK10, NGFR, NLRP11, NME4, NME5, NOD1, NOP53, NPHP1, NPM3, NR1D2, NUDT17, NUGGC, NUP43, OAS1, OCIAD2, ODC1, OLFM3, OSBPL5, OTOG, P2RX3, P2RY13, P4HA1, PAFAH2, PALM2AKAP2, PAQR5, PAQR7, PARM1, PAX6, PCDH12, PCK1, PCOLCE2, PDE4B, PDE6H, PDE8B, PDK4, PELI2, PFKFB4, PHYHIPL, PIK3IP1, PLAT, PLAU, PLCD1, PLPPR5, PNPLA2, PNRC1, PON3, PPARA, PPP1R16B, PPP1R3B, PPP1R3G, PRDX6, PRG4, PRICKLE1, PROCR, PRSS33, PRUNE2, PSMD14, PSPH, PTGIR, PVR, RAB33A, RAB3B, RAD9B, RASL11B, RASSF5, RBL2, RBMS1, RETREG1, RNF125, RNF141, RNF43, ROBO3, RORA, RORC, RPL15, RPS6KA1, S1PR5, SAMD4A, SAMD5, SCMH1, SDC1, SEC23A, SELE, SEMA7A, SERPINE2, SERPINH1, SFI1, SIGLEC1, SIX1, SLC16A7, SLC1A1, SLC1A2, SLC1A5, SLC25A25, SLC25A29, SLC26A2, SLC27A6, SLC35B4, SLC37A4, SLC38A3, SLC46A3, SLC51B, SLC60A2, SLC7A8, SLC7A9, SLCO1A2, SLPI, SMG5, SMLR1, SOCS2, SPATA6L, SPATA7, SSBP2, SSBP4, SULT1C3, SULT2A1, SUN2, SYBU, SYCE1L, SYNE4, TACC2, TAT, TDO2, TES, TF, TG, THBS1, THEM5, TLR8, TMC1, TMEM158, TMEM263, TMEM52, TMEM87A, TNFRSF17, TNFSF15, TOMM40L, TP53I11, TP53INP1, TPH1, TPM4, TRAM2, TRHDE, TRIM25, TRPM1, TRPM6, TSGA13, TSSK3, TTPA, TUBA1B, TUBA1C, TUBA4A, TUBA8, TUBAL3, TUBB, TUBB4B, TXNIP, UGT2A3, UPP2, VEGFD, VIPR1, WHAMM, WHRN, WIPI1, WSB1, XAF1, YEATS2, YOD1, ZBED5, ZBP1, ZBTB16, ZC3H6, ZDHHC8, ZFP62, ZMAT1, ZNF212, ZNF274, ZNF366, ZNF438, ZNF782, ZNF791, ZSCAN9

Column: 12864_2020_7094_MOESM1_ESM.xlsx-Table_S8-Unnamed_1
Genes (446): ABCA7, ABHD15, ACAA2, ACAT2, ACKR1, ACKR4, ACKR5, ADAMTS12, ADAMTS15, ADD2, ADD3, ADH4, ADM, ADRB1, AGPAT4, ALAS1, ALOX15, ALPL, AMIGO3, ANK1, ANKLE1, ANKRD31, ANKRD37, AP1M2, APH1B, ARG2, ARHGAP23, ARHGEF16, ARID5A, ARMC12, ARMC3, ARMCX2, ARRDC4, ASNS, ATF3, ATG16L2, ATP11C, B4GALT5, BACH1, BAMBI, BCL11A, BCL3, BCL9L, BMP4, BNIP5, BRD10, BSPH1, BZW2, C22orf15, C6orf141, CA1, CA3, CAND2, CAPRIN2, CARS1, CASP1, CAV2, CBARP, CBX4, CCDC42, CCDC71, CCDC71L, CCN1, CCN2, CCNB1IP1, CD200R1, CDC42EP2, CDCA7, CDH7, CHI3L1, CHST13, CKAP4, CLDN11, CLDN15, CLDN19, CLDN5, CLEC2B, CLIC5, COL5A3, CPNE9, CRACD, CRACR2B, CRP, CSMD3, CST6, CX3CR1, CYP1A1, CYP26B1, CYTH4, DCK, DDIT4L, DESI2, DHH, DHX9, DKK1, DLGAP2, DLL1, DMRTA1, DNAJB1, DNAJB4, DRC1, DUSP1, EAF2, EDARADD, EGR1, EGR2, EGR3, EIF2AK3, EMILIN1, ENDOD1, EPDR1, ERMAP, ERO1B, ESR1, EXD3, EXOC3L4, EXPH5, F2RL2, F2RL3, FAAH, FADS1, FAM110A, FAM117B, FAM124A, FAM81A, FAS, FBXO32, FBXO41, FCGR1A, FDFT1, FECH, FGD5, FHDC1, FHIP1A, FILIP1, FNDC4, FNDC5, FOS, FOXO3, FXYD4, FZD5, GADD45B, GART, GASK1B, GATA1, GATA6, GCLC, GCNT2, GEMIN5, GFI1B, GFOD1, GFPT1, GLCCI1, GLTPD2, GLYCTK, GNA14, GNLY, GPAT2, GPAT3, GPATCH4, GPR15LG, GPR179, GPRASP1, GRAMD2B, GRB14, GRHL2, GRIN3B, GYPC, HACD4, HAL, HAMP, HARBI1, HBEGF, HDAC4, HEMGN, HERC4, HEXIM1, HIPK3, HLX, HMCN2, HRH1, HSPA13, HTR6, HYOU1, IER2, IFNGR1, IHH, ING2, INHBE, INKA1, INTS6L, IQSEC2, IRF6, IST1, ITPRIP, JUN, KANK3, KCNAB1, KCNJ13, KCNK4, KCNK5, KDF1, KEL, KIF24, KLF1, KLF13, KLF9, KLHL33, KLRF1, KRI1, LAG3, LDLR, LEAP2, LENEP, LHX2, LITAF, LMO3, LMTK1, LONRF1, LRATD1, LRRC30, LRRC3B, LSMEM1, LZTS2, MAB21L3, MACIR, MACROD1, MAFB, MAP2K6, MAP3K12, MAT2A, MBOAT1, MCCD1, MCTS1, MCUB, MESP2, METRNL, MFSD2A, MFSD2B, MFSD6, MID1IP1, MISP, MKNK1, MLEC, MMP1, MMP8, MOB1B, MPO, MXD1, MYB, MYBPH, MYCN, MYL4, N4BP2L2, NDRG1, NEGR1, NFATC4, NFKBIZ, NINL, NKIRAS1, NME4, NNMT, NOLC1, NOS3, NR1I3, NR3C2, NR4A2, NREP, NTN4, NYAP1, OLFM3, OSMR, P4HTM, PAQR7, PATZ1, PAX8, PCDH12, PDE9A, PDIA2, PFKFB2, PGC, PGLYRP1, PHACTR3, PHEX, PIK3C2B, PIM1, PIM3, PIN1, PIPOX, PISD, PKHD1L1, PLAGL1, PLAT, PLD4, PLEKHA4, PLPPR4, PNRC1, PPP1R10, PPP1R15A, PPP2R3A, PRG4, PRKAR2A, PRKD2, PROB1, PROM1, PRPF3, PRPH, PRTN3, PSD, PTGIS, PTX3, RAVER2, RB1CC1, RBM15, RBM38, RBM46, RCOR3, REM2, RETN, RGS2, RHAG, RHBDD1, RHCE, RIPK4, RNASEL, RNF39, RNMT, RRP12, RSPO3, RSRP1, S100A12, S100A8, S100A9, S100B, SALL2, SBNO2, SCARA5, SCD, SETBP1, SGK1, SGMS1, SH2D4B, SHLD2, SHROOM1, SIRT6, SKA1, SLC14A1, SLC22A16, SLC22A4, SLC25A30, SLC25A37, SLC25A48, SLC26A1, SLC37A2, SLC39A14, SLC39A4, SLC41A1, SLC4A1, SLC5A6, SLC7A2, SNX32, SOCS1, SOCS3, SOWAHA, SOX13, SOX5, SOX9, SPACA1, SPHK1, SPINK4, SPN, SPTB, SREBF1, SRPRB, SRPX2, SRSF5, STAP2, STAT3, STK24, STOX2, STRC, STYK1, SUMF2, SYBU, TAL1, TENT5C, TEX15, TGM3, THBS2, THOP1, TIAM2, TIMP1, TJP3, TMC4, TMCC1, TMEM100, TMEM139, TMEM171, TMEM204, TMEM253, TMEM44, TMEM86B, TMOD1, TNFAIP1, TNFRSF11B, TNFRSF12A, TNFSF15, TNFSF9, TNNI1, TNNI3, TOB1, TOR4A, TRH, TRIM10, TRIM58, TRPV5, TSPO2, TTC23, UBE2QL1, UNC119B, UNC13D, UTP3, VPREB3, VPS37B, WDR5B, WDR89, XIRP1, XK, YBX3, ZBTB11, ZC2HC1A, ZDHHC23, ZFHX4, ZFP36L1, ZKSCAN1, ZKSCAN8, ZNF274, ZNF503, ZNF70, ZNF703, ZNF740, ZNF770, ZNF774, ZNF791, ZNRF3, ZSCAN12

Column: 12864_2020_7094_MOESM1_ESM.xlsx-Table_S9-Unnamed_1
Genes (47): AFP, AMIGO2, ANKRD1, ANKRD22, ANO5, APOA4, ARG2, ATP6V1G1, BAG3, CCDC33, CD209, CGREF1, CHAC1, CHST7, CNKSR2, COL13A1, CXCR6, DIO2, DIRAS3, EGR1, EMG1, FCGR1A, FOS, HFM1, IQCF3, ITPRID1, KIAA0408, LGR5, LIPG, MCOLN2, MEF2B, MFSD2A, MIOX, NOCT, PAPOLB, PAX8, PFKFB3, PTPRU, SASS6, SDS, SLC25A33, SLC35G2, SLC44A5, SLITRK4, TFRC, TMEM52, TP53INP1

Column: 12864_2020_7094_MOESM1_ESM.xlsx-Table_S10-Table_S10_Primer_sequences_of_the_differentially_expressed_genes_identified_by_quantitative_real-time_polymerase_chain_reaction
Genes (5): ADAD1, CD200R1, DMRTA1, SLC38A5, SLC51B
